Paper: PMC13597620
Gene lists read by software from the paper's tables and supplementary files (Rummagene). Names were converted to human gene symbols, whatever the organism studied; row order is not kept.

Column: v1.xml-Table_2-Gene; 11060_2026_5804_MOESM1_ESM.pdf-0-Gene
Genes (14): ATM, ATR, BRCA1, H2AX, LIG1, LIG3, OGG1, PARP1, PARP2, PARP3, RAD51, TP53BP1, XRCC1, XRCC4
